Paper: PMC9505544
Gene lists read by software from the paper's tables and supplementary files (Rummagene). Names were converted to human gene symbols, whatever the organism studied; row order is not kept.

Column: pathogens-11-00988.nxml--Nomenclature
Caption: participation in heme metabolism [146]. The ABC proteins from T. brucei are listed in **Table 3**  The ABC proteins from T. bruceiABCA3ABCA10ABCB1ABCB3ABCC1/2ABCC6ABCC9ABCD1ABCD2ABCD3ABCE1ABCF1ABCF2ABCF3ABCG1/2/3ABCG4ABCG5ABCG6ABCH3OTHERS
Genes (15): ABCA10, ABCA3, ABCB1, ABCC6, ABCC9, ABCD1, ABCD2, ABCD3, ABCE1, ABCF1, ABCF2, ABCF3, ABCG4, ABCG5, TAP2
